Paper: PMC9147192
Gene lists read by software from the paper's tables and supplementary files (Rummagene). Names were converted to human gene symbols, whatever the organism studied; row order is not kept.

Column: ijms-23-05605.nxml--Inhibitor
Caption: obtained for AMG-548, SB203580, and ERK 11e treatment, respectively (Figure 3, Supplementary Figure S4, **Table 3**)  Data of the TPP-CCR experiments performed using AMG-548 and SB203580 (see Supplementary Table S3 for ERK 11e) for the proteins filtered for acceptable stabilizing dose–response characteristics and ordered by pseudo R2 (a measure for the goodness-of-fit)AMG-548MAPKAPK3MAPKAPK2MYLKUSP24STX4HN1LMARSNUDT1MAPK8TRAPPC4MRPS34MTMR1SB203580MAPK14NAPGWDR46C14orf166
Genes (14): STX4, MAPKAPK2, TRAPPC4, MAPK8, MAPK14, MTMR1, RTRAF, MRPS34, NAPG, MYLK, USP24, NUDT1, MAPKAPK3, WDR46
